Paper: PMC5765118 (part 1 of 3)
Gene lists read by software from the paper's tables and supplementary files (Rummagene). Names were converted to human gene symbols, whatever the organism studied; row order is not kept.

Column: 41598_2017_18985_MOESM4_ESM.xlsx-S3A_IR_in_CTRL-Unnamed_3
Caption: least two of the three biological replicates investigated, deriving from 1426 genes (Supplementary Table **3A**)  Supplementary Table 3
Genes (2147): ABAT, ABCC1, ABCC3, ABCC4, ABHD16A, ABHD4, ABHD5, ABI1, ABI2, ABLIM1, ABLIM3, ABRAXAS1, ACADM, ACAP2, ACER2, ACER3, ACP1, ACSBG1, ACSL4, ACTB, ACTG1, ACTN1, ACTR10, ACTR1A, ACTR2, ACTR3, ACVR1, ACYP2, ADAM10, ADAM32, ADAM9, ADAMTS6, ADARB1, ADARB2, ADD1, ADD3, ADGRE1, ADI1, ADIPOR1, ADIPOR2, AEBP2, AFAP1, AFF1, AFTPH, AGBL5, AGFG1, AGO1, AGO2, AGPAT5, AGTPBP1, AHCTF1, AHSP, AIDA, AIG1, AK3, AK9, AKAP10, AKAP7, AKIRIN1, AKIRIN2, AKT3, ALG10, ALG8, ALOX12, AMD1, AMFR, AMN1, ANAPC5, ANGPT1, ANK1, ANKAR, ANKHD1-EIF4EBP3, ANKIB1, ANKRD10, ANKRD13A, ANKRD13C, ANKRD27, ANKRD28, ANKRD9, ANO2, ANO6, ANP32B, ANTXR2, ANXA11, ANXA7, AP1G1, AP1S2, AP2B1, AP2M1, AP2S1, AP3B1, AP3S1, AP3S2, AP4S1, APC, APLF, APOOL, APP, APPL1, APPL2, AQP10, ARB2A, ARCN1, ARF4, ARFGEF1, ARG2, ARHGAP10, ARHGAP15, ARHGAP18, ARHGAP21, ARHGAP32, ARHGAP5, ARHGAP6, ARHGDIB, ARHGEF12, ARHGEF7, ARID1B, ARID2, ARID3B, ARIH1, ARL15, ARL6IP1, ARL6IP6, ARL8B, ARMC3, ARMC8, ARMCX3, ARMH3, ARNT, ARPC1B, ARPC2, ARPC3, ARPC4-TTLL3, ARRB1, ARRDC3, ASAH1, ASAP1, ASAP2, ASB8, ASCC2, ASF1A, ASH1L, ASH2L, ASPH, ASXL2, ATAD2, ATAD2B, ATE1, ATF2, ATF4, ATF6, ATF7IP, ATF7IP2, ATG4C, ATL1, ATL3, ATP11A, ATP11B, ATP23, ATP2A2, ATP2A3, ATP2C1, ATP5F1C, ATP5MG, ATP5PB, ATP5PD, ATP6AP2, ATP6V1A, ATP6V1D, ATP6V1E1, ATP8A1, ATP9B, ATPAF1, ATRX, ATXN10, ATXN2, ATXN3, AZIN1, B4GALT1, B4GALT6, BABAM2, BACH1, BANK1, BARD1, BAZ1A, BAZ1B, BBOF1, BBX, BCAP29, BCAP31, BCKDHB, BCL2L13, BECN1, BEND2, BET1, BICD2, BICRAL, BIN2, BIRC6, BIVM-ERCC5, BKGD, BLOC1S5, BLOC1S6, BLTP3A, BLZF1, BMAL2, BMP2K, BMP6, BMPR2, BNIP2, BNIP3, BPGM, BPTF, BRAF, BRAP, BRCA1, BRD10, BRIP1, BRIX1, BROX, BRWD1, BRWD3, BSDC1, BTAF1, BTBD1, BTBD10, BTF3, BTK, BTN3A2, BUB1, BZW1, C11orf58, C12orf75, C18orf32, C1GALT1, C1orf198, C1orf21, C2CD3, C2CD5, C2orf68, C6orf62, CA1, CA13, CA2, CAAP1, CAB39, CABP5, CACUL1, CALCOCO1, CALD1, CALM2, CALM3, CAMKMT, CAMSAP1, CANX, CAP1, CAPN1, CAPN2, CAPRIN1, CAPZA1, CAPZA2, CARD16, CARD19, CARD8, CARMIL1, CARNMT1, CASP2, CASP3, CASP4, CAST, CATSPERB, CAVIN2, CBL, CBR4, CBX3, CCAR1, CCDC138, CCDC175, CCDC18, CCDC6, CCDC7, CCDC82, CCDC88C, CCDC91, CCDC92, CCNB1, CCNC, CCND3, CCNDBP1, CCNE2, CCNG1, CCNI, CCNT2, CCNY, CCNYL1, CCPG1, CCSER2, CCT2, CCT4, CCT8, CD109, CD164, CD2AP, CD36, CD47, CD63, CD68, CD84, CD9, CD99, CDC123, CDC14A, CDC14B, CDC16, CDC27, CDC37, CDC42BPA, CDC42BPB, CDC42SE1, CDC50A, CDC73, CDK14, CDK17, CDK19, CDK2AP1, CDK5RAP2, CDK7, CDKAL1, CDKL1, CDKN2D, CDKN3, CDS2, CDV3, CDYL, CELF2, CENPH, CENPI, CENPK, CEP128, CEP162, CEP192, CEP20, CEP350, CEP41, CEP44, CEP57L1, CEP70, CERS2, CERS6, CFAP161, CFL1, CFLAR, CGGBP1, CGRRF1, CHD1, CHD1L, CHD2, CHD6, CHD9, CHIC2, CHMP3, CHMP4A, CHMP5, CKAP2, CKAP5, CLASP2, CLCN3, CLEC16A, CLEC1B, CLHC1, CLIC1, CLIC4, CLINT1, CLIP1, CLIP2, CLK1, CLNS1A, CLTA, CLTC, CLU, CMAS, CMC1, CMIP, CMPK1, CMTM5, CMTM6, CNKSR3, CNOT10, CNOT11, CNOT6L, CNOT7, CNOT9, CNPY3, CNST, CNTLN, CNTRL, COG3, COG5, COG6, COL24A1, COMMD7, COP1, COPA, COPS2, COPZ1, CORO1C, COTL1, COX17, COX4I1, COX5A, COX6B1, COX7B, CPEB4, CPSF2, CPSF6, CPT1A, CRAT, CRBN, CREB1, CREG1, CREM, CRLF3, CRLS1, CRPPA, CRTAP, CRYL1, CSDE1, CSE1L, CSGALNACT2, CSNK1A1, CSNK1G3, CSNK2A1, CSTF3, CTBP2, CTCF, CTDSP1, CTDSP2, CTDSPL, CTNNA1, CTNNAL1, CTNNBIP1, CTR9, CTSA, CTSZ, CTTN, CUL1, CUL2, CUL3, CUL4B, CUL5, CUX1, CXCL5, CYB5R1, CYB5R3, CYLD, CYP20A1, DAAM1, DAB2, DAD1, DAP, DAPP1, DBF4, DCAF12, DCAF17, DCAF5, DCAF6, DCAKD, DCK, DCLRE1A, DCP2, DCTN2, DCTN4, DCTN6, DCUN1D1, DCUN1D4, DDX17, DDX3X, DDX3Y, DDX5, DDX6, DEK, DENND1B, DENND2C, DENND3, DENND4A, DENND4C, DENND6A, DERA, DERL1, DGKD, DGKE, DGKG, DHRSX, DHX29, DIAPH1, DICER1, DLG1, DLGAP5, DLST, DMC1, DMTN, DMXL1, DMXL2, DNA2, DNAAF11, DNAI4, DNAJB14, DNAJB2, DNAJB6, DNAJC15, DNAJC2, DNAJC3, DNAJC6, DNAJC8, DNAJC9, DNM1L, DNM3, DNMT1, DOCK1, DOCK10, DOCK11, DOCK5, DOCK8, DOK2, DOK6, DPP8, DPY19L1, DPY30, DPYD, DR1, DRAM1, DRC8, DSE, DTWD1, DTWD2, DUSP22, DYNC1I1, DYNC1I2, DYNLL2, DYNLT1, DYRK1A, DYTN, E2F3, EAF2, ECE1, ECPAS, EEA1, EEF1A1, EFCAB13, EFCAB14, EFHC2, EGF, EHBP1, EHD1, EHD3, EIF1, EIF1B, EIF2AK1, EIF2B2, EIF3E, EIF3H, EIF4A2, EIF4B, EIF4E, EIF4E3, EIF4G2, EIF4G3, EIF5, EIF5A, ELF1, ELF2, ELK3, ELK4, ELMO1, ELOC, ELOVL7, ELP3, EMB, EMC2, EMC3, EMCN, EMD, EML4, EMP3, EMSY, ENKUR, ENO1, EOGT, EP300, EPB41, EPB41L3, EPDR1, EPS15, EPS15L1, ERBIN, ERC1, ERCC6, ERCC6L2, ERI3, ERMARD, ERO1B, ERP44, ESAM, ESCO1, ESYT2, ETFA, ETV6, EVI5, EVL, EXOC5, EXOC6, EXOC6B, EXOSC1, EYA3, F11R, F13A1, F2R, FAF1, FAH, FAM107B, FAM120A, FAM13B, FAM193A, FAM204A, FAM20B, FAM228B, FAM32A, FAM81B, FANCL, FAR1, FAR2, FASTKD1, FAXDC2, FBXL13, FBXL17, FBXL3, FBXL4, FBXO7, FBXO9, FCGR2A, FCHO2, FECH, FER, FERMT3, FEZ2, FGD4, FGFR1OP2, FGGY, FHIP2A, FHL1, FIP1L1, FIS1, FKBP3, FKBP8, FLACC1, FLI1, FLNA, FMC1-LUC7L2, FNBP1L, FNIP1, FNTA, FOCAD, FOXJ3, FOXN2, FOXO3, FOXP1, FRA10AC1, FRMD3, FRMD4B, FRYL, FSTL1, FTL, FTO, FUT8, FXYD5, FYB1, FYN, FYTTD1, G3BP1, G3BP2, GABARAP, GABPA, GABPB1, GADD45A, GALK2, GALM, GAPDH, GATA1, GCLM, GCOM1, GCSAML, GDI2, GFI1B, GGTA1, GINM1, GK, GLCCI1, GLG1, GLRX3, GLS, GLT8D1, GLYATL2, GLYR1, GMFG, GMIP, GMPR, GMPS, GNA13, GNAI3, GNAQ, GNAS, GNB1, GNB5, GNL3L, GNPAT, GOLGA1, GOLGA4, GOLIM4, GOLM2, GOLPH3, GOLT1B, GOSR1, GP6, GP9, GPATCH2L, GPATCH8, GPBP1, GPBP1L1, GPCPD1, GPD1L, GPD2, GPN3, GPR137B, GPX4, GRAP2, GRB14, GRB2, GRHL1, GRK3, GRK4, GRK5, GSAP, GSK3B, GSN, GSPT1, GSR, GSTA1, GSTK1, GSTO1, GTF2A1, GTF2A1L, GTF2A2, GTF2B, GTF2H5, GTF2I, GTF3A, GTF3C6, GTPBP10, GTPBP2, GUCY1A1, GUCY1B1, GYPC, H2AZ1, H2BC15, H2BC5, H3-3A, HACD4, HADHB, HAT1, HAUS1, HAUS6, HBP1, HCLS1, HCST, HDAC1, HDAC9, HDGF, HEATR5A, HECTD1, HELZ, HEMGN, HERC1, HERC4, HERPUD2, HGD, HIBADH, HIF1A, HIGD1A, HIPK1, HIPK2, HK1, HLA-A, HLA-B, HLA-C, HLA-E, HLTF, HMGB1, HMGCL, HMGN1, HMGN3, HNRNPA1, HNRNPA2B1, HNRNPA3, HNRNPC, HNRNPK, HNRNPLL, HNRNPM, HNRNPU, HOMER2, HOOK3, HP1BP3, HPGD, HPSE, HSBP1, HSD17B12, HSD17B3, HSP90AA1, HSPA4, HSPE1, HSPE1-MOB4, HTATIP2, HTT, HUWE1, HYCC1, HYCC2, ICA1, ICAM2, IDE, IFNGR1, IFRD1, IFT74, IFT81, IGBP1, IGF2BP2, IGF2BP3, IKBKB, IKBKG, IL6ST, ILK, ILKAP, ILRUN, INF2, INPP4B, INPP5A, INPP5B, INSIG1, INTS8, IPO11, IPO7, IQGAP2, IRAG2, IRAK3, IREB2, IRF2, IRS1, ISCA1, ISCU, IST1, ITCH, ITFG1, ITGA2, ITGA2B, ITGA6, ITGAM, ITGB1, ITGB3, ITGB3BP, ITGB5, ITM2B, ITPR1, ITPR2, ITPRID2, IVNS1ABP, JAK1, JAK2, JAM3, JARID2, JKAMP, KALRN, KANSL1L, KANSL3, KAT2B, KATNAL1, KBTBD2, KCMF1, KCTD10, KCTD20, KDM1A, KDM1B, KIAA0513, KIAA1586, KIDINS220, KIF14, KIF18A, KIF20B, KIF2A, KIF5B, KIFAP3, KITLG, KIZ, KLF3, KLF9, KLHDC1, KLHDC10, KLHL24, KLHL5, KLHL6, KMT2C, KMT2E, KMT5B, KNL1, KPNA3, KPNA4, KPNA5, KRABD5, KRAS, KRIT1, KTN1, L3MBTL4, LACTB2, LAMP5, LAMTOR1, LANCL3, LAPTM5, LARP1B, LARP4, LAT, LBR, LCA5, LCLAT1, LCN2, LCOR, LCP2, LDAF1, LDHB, LDLRAP1, LEPR, LGALS12, LGALS8, LGALSL, LGMN, LHFPL2, LIMS1, LIN54, LIN7C, LIPA, LIPC, LIPH, LMBR1, LMBRD1, LNPEP, LNPK, LPAR1, LPGAT1, LPP, LRBA, LRCH3, LRP12, LRRC28, LRRC40, LRRC8B, LRRC8D, LRRFIP1, LRRFIP2, LSM12, LSM14A, LSM8, LSMEM1, LTAP1, LTBP1, LXN, LY6G6F, LYN, LYPLAL1, LYST, LZIC, M6PR, MACF1, MACO1, MAD2L1BP, MADD, MAF1, MAGED2, MAGOHB, MAN1A1, MAN1A2, MAN2A1, MANBA, MAP1A, MAP2K3, MAP2K4, MAP2K5, MAP3K5, MAP3K8, MAP4K2, MAP4K3, MAP4K4, MAP4K5, MAPK1, MAPK14, MAPK1IP1L, MAPK9, MAPKAPK2, MAPRE1, MAPRE2, MARK3, MAST4, MATR3, MBD4, MBD5, MBNL1, MBNL2, MBNL3, MBOAT2, MBP, MBTD1, MCF2L2, MCM6, MCTP1, MCTP2, MCU, MCUR1, ME1, ME2, MEAF6, MECP2, MED1, MED12L, MED13, MED13L, MED17, MED21, MED4, MEF2A, MEF2C, MEIS1, MELK, MEPCE, MEST, METTL22, METTL25, METTL9, MFAP3L, MFF, MFN1, MFN2, MFSD1, MFSD11, MFSD6, MFSD8, MGAT4B, MGAT5, MGLL, MGST3, MIB1, MICAL2, MICU1, MICU2, MIER1, MIGA1, MINDY1, MINDY3, MINK1, MINPP1, MKLN1, MKRN1, MLH3, MLLT10, MLLT3, MLXIP, MMD, MMRN1, MND1, MOB1A, MOB1B, MOB4, MORC1, MORC3, MORF4L1, MPIG6B, MPL, MPP1, MPP7, MRPL18, MRPL30, MRS2, MRTFA, MSANTD3, MSANTD3-TMEFF1, MSN, MSRB3, MTERF4, MTFR1L, MTHFD2, MTHFD2L, MTM1, MTMR10, MTMR12, MTMR3, MTR, MTSS1, MVB12B, MXD1, MYCBP2, MYEOV, MYH9, MYL6, MYL9, MYLK, MYO5A, MYO9B, MYOM1, N4BP2L1, NAA16, NAA25, NAA60, NACA, NAE1, NAP1L1, NAP1L4, NAPG, NBAS, NBEAL1, NBR1, NCAPG, NCAPG2, NCK2, NCKAP1, NCOA1, NCOA2, NCOA3, NCOA4, NCOA7, NCOR1, NDC1, NDFIP1, NDST1, NDST3, NDUFA1, NDUFA10, NDUFAF3, NDUFB4, NDUFB9, NDUFS1, NDUFS4, NEDD1, NEDD4, NEIL3, NEK1, NEK4, NEK7, NEMF, NEXN, NFAT5, NFATC2, NFATC3, NFE2, NFE2L2, NFIB, NFYB, NFYC, NHLRC2, NIN, NIPAL3, NIPBL, NLK, NME7, NMRK1, NNT, NPAT, NPEPPS, NPL, NPRL3, NPTN, NR1D2, NRBP1, NRDC, NREP, NRGN, NSD1, NSUN6, NT5C3A, NT5M, NTAN1, NUCB2, NUCKS1, NUDT21, NUDT3, NUMB, NUP107, NUP153, NUP50, NUP54, NUP98, NUTF2, OAZ1, OBI1, OCIAD1, ODC1, ODR4, OGA, OGFRL1, OMA1, OPHN1, ORC2, ORC4, ORC5, OSBPL2, OSBPL8, OSBPL9, OST4, OTUD4, OXCT1, OXR1, P2RX1, P2RY10, P2RY12, PABPC1, PACS1, PADI4, PAFAH1B1, PAFAH1B2, PAIP2, PAK1IP1, PAK2, PALS1, PAN3, PANK2, PANK3, PANX1, PAPOLA, PAPSS1, PAPSS2, PARD3, PARD3B, PARK7, PARN, PARVB, PAWR, PBX1, PBX2, PCBP2, PCCA, PCCB, PCGF5, PCM1, PCMT1, PCMTD1, PCSK6, PCYT1B, PDCD10, PDCD11, PDCD6IP, PDE3A, PDE4D, PDE5A, PDGFA, PDGFC, PDIA3, PDK1, PDK3, PDLIM1, PDLIM5, PDS5A, PDS5B, PDZD8, PECAM1, PEDS1, PEDS1-UBE2V1, PELI2, PER3, PF4, PF4V1, PFDN5, PFN1, PGD, PGM2L1, PGRMC1, PHC3, PHF14, PHF20, PHF20L1, PHF21A, PHF7, PHKB, PHTF2, PIAS1, PIBF1, PICALM, PIGK, PIGN, PIK3C2A, PIK3C3, PIK3CB, PIK3CG, PIK3R1, PIP4K2A, PIP4K2B, PITHD1, PITPNB, PITPNC1, PITPNM2, PKHD1L1, PKN2, PLA2G4A, PLAAT1, PLCB4, PLCG2, PLCH1, PLEK, PLEKHB2, PLEKHO1, PLOD2, PLPBP, PLXDC2, PMS1, PNKD, PNN, PNP, PNRC2, POC1B, POLE2, POLI, POLK, POLR2G, POLR3G, POMP, PPA2, PPBP, PPHLN1, PPIA, PPIL4, PPM1L, PPP1R12A, PPP2R2D, PPP2R3C, PPP2R5A, PPP3CB, PPP3R1, PPP4R1, PPP4R2, PPP4R3A, PPP4R3B, PPP6C, PPP6R3, PRDX5, PRDX6, PRELID2, PRIMPOL, PRKAA1, PRKACB, PRKAR1A, PRKAR1B, PRKAR2B, PRKCA, PRKCB, PRKCD, PRKCQ, PRKDC, PRKG1, PRMT2, PROS1, PRPSAP2, PRRC2C, PRRG1, PRTFDC1, PRUNE1, PSAP, PSD3, PSIP1, PSMA1, PSMA2, PSMA6, PSMB8, PSMB9, PSMD13, PSMD6, PSME1, PSME3IP1, PSME4, PSMF1, PSPC1, PSTPIP2, PTBP1, PTBP2, PTBP3, PTCD3, PTDSS1, PTEN, PTGER3, PTGES3, PTGES3L-AARSD1, PTGS1, PTK2, PTP4A1, PTPA, PTPN12, PTPN4, PTPRA, PTPRJ, PTTG1IP, PUM2, PUS7, PVALB, PYCR2, PYGB, PYGL, QKI, QTMAN, R3HDM1, R3HDM2, R3HDM4, RAB10, RAB11A, RAB14, RAB18, RAB1B, RAB21, RAB27B, RAB28, RAB2B, RAB30, RAB31, RAB32, RAB37, RAB3C, RAB3GAP1, RAB5A, RAB6A, RAB6B, RAB7A, RAB8A, RAB8B, RABGAP1, RABGAP1L, RABGEF1, RAC1, RAD18, RAD21, RAD23B, RALB, RALBP1, RANBP17, RANBP2, RANBP9, RAP1A, RAP1B, RAP1GDS1, RAP2A, RARG, RARS2, RASA1, RASA2, RASA3, RASGRP2, RASGRP3, RB1, RBBP4, RBBP7, RBBP8, RBL1, RBL2, RBM18, RBM39, RBX1, RC3H2, RCHY1, RCOR3, RDH11, RDX, REEP3, REL, RELCH, REPS1, REPS2, RERE, REXO2, RGCC, RGS10, RGS6, RHBDD1, RHEB, RHOBTB1, RHOF, RHOT1, RICTOR, RIOK3, RIPOR2, RIT1, RLF, RMC1, RMDN2, RNASEH2B, RNF10, RNF115, RNF13, RNF130, RNF138, RNF170, RNF216, RNF24, RNF6, RO60, ROCK1, ROCK2, RPA1, RPAP2, RPL10, RPL17-C18orf32, RPL21, RPL3, RPL30, RPL31, RPL36A, RPL4, RPL41, RPL5, RPL7A, RPN1, RPN2, RPRD1B, RPS11, RPS12, RPS26, RPS27A, RPS28, RPS29, RPS3A, RPS6KA3, RPS6KB1, RPS6KC1, RSBN1L, RSF1, RSRC1, RSRC2, RSU1, RTN3, RTN4, RTRAF, RUFY1, RUFY2, RYBP, SACK1D, SACM1L, SANBR, SAP18, SAR1A, SAT1, SATB1, SAV1, SAXO6, SBDS, SBNO1, SCAF11, SCAF8, SCAI, SCAMP1, SCCPDH, SCFD1, SCFD2, SCLT1, SCYL2, SDC4, SDCCAG8, SDHA, SEC14L1, SEC22A, SEC23A, SEC31A, SEC62, SEC63, SECISBP2L, SEL1L, SEL1L3, SELENBP1, SELENOI, SELENOK, SELENOT, SELP, SEMA4D, SENP1, SENP5, SENP6, SENP7, SEPSECS, SERINC1, SERINC3, SERPINB1, SERPINB6, SERPINB9, SESN3, SESTD1, SETD2, SETD3, SETDB2, SETX, SF3A1, SGMS1, SH3BGRL3, SH3GLB1, SH3TC2, SHOC2, SIAE, SIAH2, SIN3A, SIPA1L1, SIRT5, SKA3, SKAP2, SKIC3, SKP1, SLA2, SLAIN2, SLBP, SLC10A3, SLC10A7, SLC12A2, SLC17A5, SLC18A2, SLC22A23, SLC24A3, SLC25A13, SLC25A30, SLC25A32, SLC25A37, SLC2A3, SLC30A5, SLC30A7, SLC33A1, SLC35D2, SLC35E1, SLC35F5, SLC37A1, SLC38A2, SLC38A9, SLC39A8, SLC40A1, SLC44A1, SLC44A2, SLC4A1, SLC6A4, SLC6A6, SLC71A1, SLC9A7, SLC9A9, SLF2, SLFN14, SLMAP, SLTM, SMAD2, SMAD4, SMAD5, SMARCA2, SMARCAL1, SMARCC1, SMARCE1, SMC3, SMC4, SMDT1, SMIM3, SMOX, SMPD1, SMU1, SMYD2, SMYD3, SNAP23, SNAP29, SNRK, SNRPN, SNTB1, SNU13, SNW1, SNX13, SNX14, SNX17, SNX2, SNX24, SNX3, SNX5, SNX6, SNX9, SOAT1, SOD2, SORT1, SOS2, SP3, SPAG9, SPARC, SPART, SPAST, SPATS2, SPCS1, SPCS2, SPCS3, SPECC1L, SPEN, SPG11, SPIDR, SPOCD1, SPPL3, SPTB, SPTSSA, SPX, SQSTM1, SRBD1, SRC, SRPRA, SRSF3, SRSF6, SS18, SSBP2, SSH1, SSH2, SSR1, SSR4, SSX2IP, ST13, ST3GAL1, ST3GAL3, ST3GAL6, ST6GAL1, ST6GAL2, ST7, ST7L, ST8SIA6, STAG1, STAG2, STAM, STAM2, STARD3NL, STAT3, STAT5B, STAU1, STAU2, STIL, STIM1, STIM2, STK17A, STK24, STK26, STK3, STK38, STK39, STK4, STOM, STON2, STRADB, STRN, STRN3, STT3B, STX17, STX7, STXBP2, STXBP3, STXBP4, STXBP5, STYX, SUB1, SUCNR1, SUPT20H, SUPT4H1, SUSD1, SUSD3, SUZ12, SVBP, SVIL, SWI5, SWT1, SYK, SYPL1, SYTL4, TAB2, TACC1, TACC3, TADA2A, TADA3, TAF10, TAF1D, TAF2, TAGLN2, TAL1, TALDO1, TANGO2, TANK, TAOK1, TAOK3, TARS3, TASOR, TASOR2, TASP1, TATDN1, TAX1BP1, TAX1BP3, TBC1D1, TBC1D14, TBC1D15, TBC1D20, TBC1D23, TBC1D31, TBC1D5, TBCK, TBL1XR1, TBPL1, TBXAS1, TC2N, TCEA1, TCP1, TCP11L2, TDRD3, TEC, TENT2, TENT5C, TERF2, TERF2IP, TESC, TET3, TEX9, TFDP2, TFG, TFPI, TGFB1, TGFBR2, TGOLN2, THBS1, THOC2, THOC7, THRB, THUMPD1, TIA1, TIMMDC1, TIMP1, TJP2, TLE5, TLK1, TLK2, TLN1, TM2D1, TM2D2, TM6SF1, TM7SF3, TM9SF2, TM9SF3, TMA7, TMBIM1, TMBIM4, TMBIM6, TMCC2, TMED2, TMED3, TMEM106C, TMEM123, TMEM128, TMEM135, TMEM164, TMEM165, TMEM167A, TMEM181, TMEM185A, TMEM209, TMEM248, TMEM258, TMEM40, TMEM41B, TMEM50A, TMEM59, TMEM63A, TMEM64, TMEM70, TMEM87B, TMEM91, TMEM9B, TMOD1, TMPO, TMSB4X, TMX1, TMX4, TNFRSF11A, TNFSF13B, TNFSF4, TNIK, TNKS2, TNNC2, TNPO1, TNRC6A, TNS1, TNS3, TOGARAM1, TOM1L1, TOMM20, TOP1, TOP2B, TPI1, TPM1, TPM3, TPM4, TPP1, TPP2, TPST1, TPST2, TPT1, TRA2B, TRAFD1, TRAK2, TRAM1, TRAPPC1, TRAPPC10, TRAPPC11, TRAPPC2, TRAPPC3L, TRAPPC6B, TRAPPC8, TRAPPC9, TREML1, TRIM10, TRIM24, TRIM37, TRIM40, TRIM58, TRIP11, TRIP12, TRIQK, TRMT2B, TRNT1, TRPC6, TRPM7, TSLIG1, TSN, TSPAN14, TSPAN15, TSPAN18, TSPAN2, TSPAN33, TSPAN9, TST, TTBK2, TTC27, TTC3, TTC33, TTC39B, TTC7B, TUBA4A, TUBA8, TUBGCP4, TUT4, TUT7, TWSG1, TXK, TXNDC16, TXNIP, TXNRD1, UBA2, UBA52, UBA7, UBAC2, UBAP1, UBAP2, UBASH3B, UBE2B, UBE2D2, UBE2D3, UBE2E1, UBE2E3, UBE2F, UBE2G1, UBE2H, UBE2J1, UBE2K, UBE2Q1, UBE2Q2, UBE2R2, UBE2W, UBE3A, UBL4A, UBL5, UBN1, UBP1, UBQLN1, UBR1, UBR2, UBR3, UBXN11, UBXN2A, UBXN4, UBXN6, UBXN7, UFD1, UGGT1, UGGT2, UGP2, UHRF2, UIMC1, UNC13D, UPF2, UQCRC2, USF2, USO1, USP10, USP12, USP14, USP15, USP22, USP25, USP3, USP31, USP32, USP33, USP34, USP37, USP39, USP4, USP47, USP48, USP7, USP8, USP9X, UTP18, UTRN, UTY, UXS1, UXT, VAMP3, VAMP7, VAPA, VASP, VAV3, VCL, VDAC2, VDAC3, VEGFC, VEPH1, VEZF1, VIL1, VIRMA, VPS13A, VPS13B, VPS13C, VPS26C, VPS35L, VPS36, VPS37A, VPS41, VPS54, VPS8, VRK1, VRK2, VTA1, WAC, WAPL, WASF2, WASF3, WASHC3, WBP11, WBP1L, WDFY1, WDHD1, WDPCP, WDR1, WDR11, WDR20, WDR26, WDR33, WDR37, WDR41, WDR43, WDR44, WDR7, WDR83OS, WDTC1, WEE1, WIPF1, WIPI1, WNK1, WRNIP1, WSB2, WWP1, XK, XPNPEP1, XPO1, XPO7, XPR1, XRCC5, XRCC6, XRN1, XRN2, YBX1, YBX3, YEATS2, YIPF6, YME1L1, YOD1, YPEL2, YPEL5, YWHAE, YWHAH, YWHAQ, YY1, YY1AP1, ZBTB11, ZBTB35, ZC3H11A, ZC3H12C, ZC3H7A, ZC3HAV1, ZC3HAV1L, ZCCHC17, ZCCHC2, ZDHHC2, ZDHHC20, ZDHHC7, ZEB2, ZFAND1, ZFAND3, ZFAND5, ZFAND6, ZFPM2, ZGRF1, ZMAT2, ZMPSTE24, ZMYM1, ZMYM2, ZMYM4, ZMYM5, ZMYND11, ZMYND12, ZMYND8, ZNF117, ZNF124, ZNF148, ZNF185, ZNF207, ZNF292, ZNF33A, ZNF346, ZNF385D, ZNF426, ZNF431, ZNF451, ZNF595, ZNF626, ZNF638, ZNF652, ZNF66, ZNF675, ZNF800, ZRANB3, ZYX, ZZZ3
